Gene lists read by software from the paper's tables and supplementary files (Rummagene). Names were converted to human gene symbols, whatever the organism studied; row order is not kept.

Genes (22): ARID1B, COL28A1, COL4A5, COL5A1, COL7A1, COLEC12, FSTL1, GRM8, IGF1R, IGFBPL1, NFIA, NFIB, NFIC, NRBP2, PLXNA3, PLXNB1, RUNX1, SEMA3B, SEMA4F, SMARCA2, SPON1, TLE4
Column: 12864_2022_8514_MOESM8_ESM.xlsx-Methyl_Exp_Candidates-Unnamed_3
Caption: pituitary and liver (Fig. 3A). Strikingly, the majority of DMRs in ovary were hyper-methylated (21**7**)  Additional file 8

Paper: PMC9158274
